Paper: PMC11412883
Source: Rummagene, which extracts columns of genes from supplementary tables. Genes are given as human symbols even where the study used another organism, and not in the table's order.

Column: Table1.docx-0-Target_gene
Genes (5): CCL2 CCL3 IL6 MMP3 TCEAL1

Column: Table1.docx-1-Antigen
Genes (5): CD14 CD4 CD8A IL6 TNF
